Gene lists read by software from the paper's tables and supplementary files (Rummagene). Names were converted to human gene symbols, whatever the organism studied; row order is not kept.

Genes (1879): A2M, ABCB4, ABCE1, ABI1, ABI2, ABI3, ABL1, ABLIM1, ABLIM3, ABRACL, ABTB2, ACACA, ACAP2, ACD, ACE, ACE2, ACIN1, ACKR2, ACO2, ACOT1, ACP1, ACTA1, ACTA2, ACTB, ACTC1, ACTG1, ACTG2, ACTL6A, ACTL7B, ACTN1, ACTN2, ACTN4, ACTR1A, ACTR2, ACTR3, ACTR5, ADA, ADAM17, ADCY8, ADD1, ADD2, ADD3, ADNP, AFAP1, AFDN, AFM, AGAP2, AGO4, AGPS, AGR2, AGRN, AIF1, AIF1L, AIMP2, AJUBA, AKAP11, AKT1, AKTIP, ALB, ALDH7A1, ALDOA, ALK, ALKBH4, ALMS1, ALOX12, ALOX15, AMOT, AMOTL1, AMPH, ANKHD1, ANKRD23, ANKRD33, ANLN, ANP32E, ANXA1, ANXA10, ANXA11, ANXA13, ANXA2, ANXA3, ANXA4, ANXA5, ANXA6, ANXA7, ANXA9, AP1AR, APBB1IP, APBB3, APOE, APP, AQP1, AQP2, AR, ARAF, ARAP1, ARF6, ARFGAP2, ARFGEF1, ARFIP1, ARFIP2, ARHGAP12, ARHGAP17, ARHGAP18, ARHGAP21, ARHGAP25, ARHGAP26, ARHGAP28, ARHGAP32, ARHGAP35, ARHGAP44, ARHGAP6, ARHGDIA, ARHGDIB, ARHGEF10, ARHGEF10L, ARHGEF11, ARHGEF18, ARHGEF2, ARHGEF5, ARHGEF6, ARHGEF7, ARID1A, ARID1B, ARID3A, ARID3B, ARMC10, ARPC1A, ARPC1B, ARPC2, ARPC3, ARPC5, ARPC5L, ARRB1, ASB9, ASH2L, ATAD3A, ATF2, ATF3, ATF7IP, ATG5, ATM, ATP12A, ATP13A2, ATP2C1, ATP5F1A, ATP5F1B, ATP5F1C, ATP5MG, ATP5PD, ATP5PO, ATP6V1A, ATP6V1B2, ATP8B2, AURKB, AUTS2, AVIL, B2M, BAG3, BAG4, BAIAP2, BAIAP2L1, BAIAP2L2, BANF1, BARX2, BASP1, BAZ1B, BBS4, BCAP31, BCAR1, BCAS3, BCL11A, BCL2, BCL2L1, BCL6, BCL7A, BCL7B, BCLAF1, BCR, BDNF, BECN1, BICRA, BIN1, BIN3, BIRC3, BLOC1S6, BMI1, BOD1L1, BRCA1, BRD4, BRD7, BRD8, BST2, BTK, BUB3, C10orf90, C15orf62, C1orf198, C6orf132, CACNB1, CACNB2, CACTIN, CADM4, CALD1, CALML5, CALR, CAMK2A, CAMK2B, CAMSAP3, CAND1, CANX, CAP1, CAP2, CAPG, CAPN1, CAPN10, CAPN2, CAPNS1, CAPNS2, CAPZA1, CAPZA3, CAPZB, CARM1, CARMIL1, CARMIL2, CASK, CASP1, CASP3, CASP6, CASP7, CASP8, CASP9, CASQ2, CASS4, CAST, CAT, CATIP, CAV1, CAV3, CAVIN3, CBL, CBX5, CC2D1A, CCDC25, CCDC88A, CCDC97, CCL21, CCL27, CCN2, CCNA2, CCNB1, CCND2, CCNF, CCNH, CCNK, CCNT1, CCR7, CCT2, CCT3, CCT4, CCT5, CCT6A, CCT7, CCT8, CD247, CD274, CD2AP, CD4, CD44, CD81, CD93, CDC37, CDC42, CDC42BPA, CDC42BPB, CDC42BPG, CDC42EP1, CDC42EP2, CDC42EP3, CDC42EP4, CDC42EP5, CDC5L, CDCA5, CDH1, CDH2, CDK12, CDK2, CDK4, CDK5, CDK5RAP2, CDK7, CDK9, CDKN1A, CDKN2A, CEACAM1, CENPA, CENPF, CENPQ, CEP55, CEP57, CERS1, CETN2, CFAP300, CFDP1, CFL1, CFL2, CFTR, CGN, CGNL1, CHD3, CHD4, CHMP1B, CHMP4B, CHMP5, CHRM1, CHRM4, CHRNA1, CHTOP, CHUK, CIC, CKAP5, CKB, CKM, CLCN2, CLCN3, CLDN3, CLIC1, CLIC4, CLMN, CLTC, CNN1, CNN2, CNN3, CNOT12, CNR1, COASY, COBL, COBLL1, COL1A1, COL3A1, COPS2, COPS3, COPS4, COPS5, COPS6, COPS7A, CORO1A, CORO1B, CORO1C, CORO2A, CORO2B, COTL1, COX4I1, COX5A, COX7C, CPLX4, CPNE1, CPNE4, CPSF6, CPSF7, CR1L, CREB1, CREBBP, CRIP1, CRIP2, CRK, CRMP1, CROCC, CRYAB, CRYGD, CSK, CSNK2B, CSRP3, CSTF1, CSTF2, CTBP2, CTNNA1, CTNNA2, CTNNA3, CTNNB1, CTNNBL1, CTNND1, CTSD, CTTN, CTTNBP2, CTTNBP2NL, CUL1, CUL2, CUL3, CUL4B, CUL5, CUL7, CUL9, CWC15, CX3CL1, CXADR, CXCL12, CXCL16, CXCL8, CYB5R3, CYBB, CYC1, CYCS, CYFIP1, CYLD, CYRIA, CYRIB, DAAM2, DAB2, DAG1, DAPK1, DAPK3, DARS1, DBN1, DBNL, DCPS, DCTN1, DCTN2, DCTN5, DCTN6, DDB1, DDB2, DDRGK1, DDX1, DDX10, DDX17, DDX21, DDX23, DDX39B, DDX46, DDX6, DEFA6, DENND1C, DHCR24, DHX15, DHX16, DHX9, DIAPH1, DIAPH2, DIP2B, DIXDC1, DLG1, DLG4, DLST, DMAP1, DMC1, DMD, DNA2, DNAI3, DNAJA1, DNAJB2, DNAJB6, DNAJC8, DNASE1, DNM1, DNM1L, DNM2, DOCK2, DOK2, DOP1A, DPF1, DPF2, DPF3, DPP4, DPYSL2, DPYSL3, DPYSL4, DPYSL5, DR1, DRG1, DSTN, DTNA, DTNBP1, DUSP10, DUSP16, DUSP19, DUSP22, DYNC1H1, DYNC1I2, DYNC1LI2, DYNLRB1, DYRK1A, EAPP, EBP, ECH1, ECI1, EED, EEF1A1, EEF1A2, EEF1G, EEF2, EFHD1, EFHD2, EFNA5, EFS, EFTUD2, EGFR, EHBP1, EHBP1L1, EHD2, EHHADH, EIF2AK3, EIF2S1, EIF3B, EIF3F, EIF3H, EIF4A3, EIF4EBP1, EIF5A, EIF6, ELMO2, ELMO3, ELN, ELOVL3, EMCN, EMD, EMP2, ENAH, ENOPH1, ENTPD6, ENY2, EP300, EP400, EPB41L1, EPB41L2, EPB41L3, EPHA3, EPRS1, EPS15, EPS8, EPS8L2, EPS8L3, ERBB2, ERBB3, ERG, ERMN, ESD, ESF1, ESPN, ESR1, ESR2, ETFA, EVL, EZH2, EZR, F11R, F2RL1, FABP4, FADD, FAF1, FAF2, FAM107A, FAM107B, FAM114A2, FAM120AOS, FAM53B, FANCD2, FARP2, FARSB, FASN, FASTKD3, FAT1, FBLIM1, FBN1, FBP1, FBXL5, FBXO30, FBXO5, FBXO6, FBXW8, FCHSD1, FEN1, FER, FERMT1, FES, FEZ1, FGD1, FGD2, FGD3, FGD4, FGD6, FGF2, FGFR1, FGR, FHL1, FHL2, FHOD1, FILIP1, FKBP15, FKBP6, FKBP9, FLII, FLNA, FLNB, FLNC, FLOT2, FLT1, FLT4, FMN1, FMNL1, FMNL2, FN1, FNBP1L, FNBP4, FNTA, FOS, FOXJ1, FOXRED2, FRG1, FSCN1, FSCN2, FSCN3, FUBP1, FUS, FXR1, FYB1, FYN, GAB1, GABARAPL1, GAN, GAPDH, GAPDHS, GAS2, GAS2L1, GAS2L2, GAS2L3, GAS7, GATAD2A, GATAD2B, GBA2, GBP1, GC, GCNT3, GCSAM, GDI2, GEMIN2, GFAP, GHRL, GIPC1, GIT2, GJA1, GLYATL1, GM2A, GMFB, GNAI3, GNAO1, GNG12, GOLGB1, GPD1, GPHN, GPKOW, GPM6B, GPR65, GPRIN1, GRB2, GRHL3, GSK3B, GSN, GTF2B, GTF2E1, GTF2E2, GTF2F1, GTF2I, GTF3A, GUSB, GYS2, GZMA, GZMK, H1-0, H1-10, H1-4, H2AC1, H2AC12, H2AC14, H2AC20, H2AC21, H2AC25, H2AC6, H2AC7, H2AX, H2AZ1, H2BC12, H3-3A, H3-3B, H3-7, H3C1, H3C10, H3C11, H3C12, H3C2, H3C3, H3C4, H3C6, H3C7, H3C8, H4C1, H4C11, H4C12, H4C13, H4C14, H4C15, H4C2, H4C3, H4C4, H4C5, H4C6, H4C8, H4C9, HADHA, HADHB, HAP1, HAUS1, HAX1, HCK, HCLS1, HDAC1, HDAC2, HDAC4, HDAC6, HDAC8, HDGF, HDGFL2, HEXIM1, HEY1, HIF1A, HINT1, HIP1, HIP1R, HK1, HMGB1, HMGN2, HMMR, HMOX1, HNF1A, HNRNPA1, HNRNPC, HNRNPD, HNRNPF, HNRNPM, HNRNPU, HOMER1, HOOK1, HOOK3, HPCA, HPGDS, HPRT1, HRAS, HRG, HSD17B3, HSP90AA1, HSP90AB1, HSP90B1, HSPA5, HSPA9, HSPB1, HSPB2, HSPB7, HSPD1, HTATSF1, HTR1E, HTRA3, HTRA4, ICAM1, ICAM3, ID1, IFI16, IFI30, IFITM1, IFT54, IGF2BP1, IGSF3, IGSF8, IK, IKBKB, IKBKE, IL10, IL2RB, IL6, ILK, IMPACT, INA, INCENP, INF2, ING1, INO80C, INO80D, INO80E, INPPL1, INS, INTS6, IQCB1, IQGAP1, IRF1, IRF2, IRF2BP2, IRF3, IRF4, IRF5, IRF6, IRF7, ISL1, ISY1, ITFG1, ITGA2, ITGA2B, ITGA3, ITGA5, ITGA6, ITGAM, ITGAV, ITGB1, ITGB3, ITGB3BP, ITGB4, ITGB5, ITGB6, ITM2B, ITPKA, ITSN1, IVL, IVNS1ABP, JADE1, JAK2, JAM3, JCAD, JPT2, JUN, JUP, KALRN, KANK1, KANK3, KANSL3, KASH5, KAT14, KAT2B, KAT5, KCNMA1, KCTD10, KDM1A, KDM3B, KDR, KEAP1, KHDRBS1, KHSRP, KIAA1143, KIAA1671, KIF18A, KIF1B, KIF20A, KIF20B, KIF4A, KIRREL1, KIT, KLHL17, KLHL20, KLHL27, KLHL3, KLHL4, KLHL5, KNTC1, KPNA2, KPNA4, KPNA6, KPNB1, KPTN, KRAS, KRT17, KRT40, KRT78, KYNU, LAD1, LAMA1, LAMA2, LAMA4, LAMA5, LAMB1, LAMB2, LAMB3, LAMC1, LAMC2, LAMC3, LARP1B, LARP7, LARS1, LASP1, LATS1, LCMT2, LCP1, LDB3, LENG8, LEO1, LGALS3, LGALS7, LGALS7B, LGALS9, LHX1, LHX6, LIAT1, LIG4, LIMA1, LIMD1, LIMD2, LIMK1, LIMK2, LIMS1, LIMS2, LLGL1, LMCD1, LMNA, LMNB1, LMO2, LMO4, LMO7, LMOD1, LMOD2, LMTK1, LPP, LPXN, LRCH1, LRCH2, LRCH4, LRP1, LRRFIP1, LRRK2, LRSAM1, LRWD1, LSP1, LUZP1, LY6D, LY6G5B, LYSMD3, MACF1, MACROH2A1, MAD2L2, MAEA, MAGEA10, MAGOH, MAML1, MAML2, MAML3, MAP1A, MAP1B, MAP1LC3A, MAP1S, MAP2, MAP2K1, MAP3K1, MAP3K14, MAP3K6, MAP3K7, MAP4, MAPK14, MAPK3, MAPK6, MAPK8, MAPRE1, MAPRE2, MAPT, MARCKS, MARCKSL1, MARK2, MARK4, MB21D2, MBD3, MBIP, MBP, MBTD1, MCCC1, MCL1, MCM2, MCPH1, MCRS1, MCU, MDC1, MDH2, MDM2, MECOM, MED1, MEF2C, MEIS2, MEPCE, METTL14, MGMT, MIB2, MICAL1, MICAL2, MICAL3, MICALL1, MICALL2, MICU2, MINK1, MISP, MKI67, MKKS, MKLN1, MLH1, MLPH, MLST8, MMP2, MMP9, MNAT1, MNMIP1, MOBP, MORF4L1, MORF4L2, MPC1, MPRIP, MRAS, MRGBP, MRPL12, MRPS5, MRTFA, MRTFB, MSH2, MSH6, MSN, MSRA, MSRB1, MSRB2, MT-CO2, MTA1, MTA2, MTHFD1, MTHFS, MTMR1, MTOR, MTPN, MTSS1, MTSS2, MTX2, MUC1, MYBBP1A, MYBPC1, MYBPC2, MYBPC3, MYC, MYH1, MYH10, MYH11, MYH14, MYH2, MYH3, MYH4, MYH6, MYH7, MYH8, MYH9, MYL1, MYL11, MYL12A, MYL12B, MYL2, MYL3, MYL4, MYL6, MYL6B, MYL7, MYL9, MYLK, MYLK3, MYO10, MYO15A, MYO18A, MYO19, MYO1A, MYO1B, MYO1C, MYO1E, MYO1F, MYO1G, MYO3A, MYO3B, MYO5A, MYO5B, MYO5C, MYO6, MYO7B, MYO9A, MYO9B, MYOM1, MYOM2, MYOT, MYOZ1, MYOZ2, MYOZ3, MYPN, NAA11, NAA50, NAA80, NADK2, NAP1L1, NASP, NAV2, NAV3, NCALD, NCBP3, NCF1, NCK1, NCK2, NCKAP1, NCKAP1L, NCOA3, NCOA6, NCSTN, NDC1, NDEL1, NDRG1, NDUFA8, NDUFAB1, NDUFB10, NDUFS1, NDUFS3, NDUFS5, NDUFS8, NDUFV1, NEB, NEBL, NEDD1, NEK4, NEK9, NELFA, NELFE, NEURL1B, NEXN, NF2, NFATC1, NFE2L2, NFKB1, NFKBIA, NFRKB, NGB, NHERF1, NHSL3, NISCH, NLRP12, NOD2, NOLC1, NOM1, NOP2, NOP56, NOS1AP, NOS3, NOTCH1, NOTCH2, NOTCH3, NPHP1, NPHP4, NPHS1, NPHS2, NPM1, NPM3, NPTN, NPVF, NR2C2, NR3C1, NRAP, NREP, NRP1, NSRP1, NTAQ1, NTN1, NTRK1, NTRK3, NUCKS1, NUMA1, NUMBL, NUP153, NUP50, NUS1, OBSL1, OCLN, OCRL, OGT, ONECUT2, OOEP, OPHN1, ORC2, ORC5, OSTF1, OTUB1, P2RY10, P4HB, PA2G4, PABPC1, PABPN1, PACRG, PACSIN1, PACSIN2, PAFAH1B1, PAICS, PAK1, PAK2, PAK3, PAK5, PALLD, PAM, PAPOLA, PARK7, PARP1, PARVA, PARVB, PAWR, PAXBP1, PCK1, PCM1, PCNA, PCNX1, PDCD6IP, PDCL3, PDGFA, PDGFRA, PDGFRB, PDHA1, PDHB, PDIA2, PDIA6, PDLIM1, PDLIM2, PDLIM3, PDLIM5, PDLIM7, PDPK1, PDPN, PDRG1, PDS5A, PDXP, PEAK1, PEAR1, PEBP1, PECAM1, PECR, PEX1, PEX14, PFAS, PFDN1, PFDN2, PFDN4, PFDN5, PFDN6, PFN1, PFN2, PGAM1, PGD, PGK1, PGR, PHACTR1, PHACTR2, PHACTR4, PHAX, PHB1, PHB2, PHF10, PHF3, PHF5A, PHGDH, PHPT1, PICK1, PIH1D1, PIK3CA, PIK3R1, PIK3R2, PILRA, PINK1, PIP, PIP5K1A, PIP5K1C, PKNOX1, PKNOX2, PLA2G1B, PLA2R1, PLD1, PLEC, PLEK, PLEK2, PLEKHA7, PLEKHG3, PLG, PLS1, PLS3, PNISR, PNKP, PNMA1, PNMA5, PODXL, POF1B, POGLUT2, POGLUT3, POLA1, POLA2, POLE4, POLH, POLR1A, POLR2E, POLR2F, POU5F1, PPA1, PPARA, PPARG, PPID, PPIE, PPIL4, PPM1B, PPP1CA, PPP1CB, PPP1R12A, PPP1R18, PPP1R1A, PPP1R9A, PPP1R9B, PPP2R2B, PPP4R2, PPP5C, PPT1, PRC1, PRCC, PRDX3, PRDX6, PREX1, PRG2, PRICKLE1, PRICKLE4, PRKCA, PRKCD, PRKCE, PRKCI, PRKG1, PRKN, PRMT8, PROM1, PRPF3, PRPF31, PRPF4, PRPF40A, PRPF6, PRPF8, PSMA3, PSMC3, PSMC4, PSMC5, PSMD14, PSMD7, PSME3, PSPC1, PSTPIP1, PSTPIP2, PTEN, PTGES3, PTGS2, PTK2, PTK2B, PTK7, PTMA, PTMS, PTPN1, PTPN11, PTPN12, PTPN22, PTPRC, PTPRO, PTPRZ1, PTRH2, PUF60, PUS7, PXK, PXN, PYCARD, QARS1, RAB13, RAB22A, RAB2A, RAB5A, RAB7A, RAC1, RAC2, RAD18, RAD23A, RAD23B, RAD51, RAI14, RALA, RALY, RAPGEF3, RAPH1, RAPSN, RASA1, RBBP6, RBBP7, RBFOX3, RBM17, RBM25, RBM33, RBM39, RBM45, RC3H1, RC3H2, RCC1, RCC2, RCSD1, RDX, RECQL4, REG3A, RELA, RELB, REX1BD, RFLNA, RFLNB, RHOA, RHOBTB1, RHOBTB2, RHOF, RHOG, RHOU, RIC3, RICTOR, RIF1, RIGI, RIN3, RIOK1, RIPK1, RIPK2, RNASE3, RNASEH2C, RND2, RNF113A, RNF167, RNF20, RNF216, RNF31, RNF4, ROCK1, ROCK2, RPA1, RPA2, RPA3, RPAP2, RPL10, RPL10A, RPL12, RPL13A, RPL14, RPL17, RPL19, RPL21, RPL23, RPL23A, RPL26, RPL32, RPLP0, RPP30, RPRD2, RPS10, RPS12, RPS18, RPS2, RPS24, RPS3A, RPS5, RPS6KA5, RPS6KB1, RPS6KB2, RPS7, RPS9, RPSA, RRN3, RRP15, RSPH6A, RTF1, RTRAF, RUFY3, RUNX1, RUNX2, RUSC1, RUVBL1, RUVBL2, S100A4, S100A6, S1PR1, S1PR2, SAMD4B, SAMHD1, SAP30BP, SART1, SART3, SATB1, SATB2, SCAF4, SCARB2, SCGB1A1, SCIN, SCNN1A, SCNN1D, SCRIB, SCYL2, SDCBP, SEC24A, SEC24B, SEC24C, SEC24D, SELE, SEMA5A, SENP2, SEPTIN11, SEPTIN2, SEPTIN7, SEPTIN9, SERBP1, SERPINB5, SET, SETD3, SF1, SF3A1, SF3A2, SF3A3, SF3B1, SF3B2, SF3B3, SF3B4, SF3B5, SFN, SFPQ, SFXN5, SGF29, SGTA, SGTB, SH2B1, SH3BGRL, SH3BP1, SH3D19, SH3GL2, SH3KBP1, SHC1, SHROOM2, SHROOM3, SHTN1, SIDT2, SIPA1L1, SIPA1L2, SIRT1, SKI, SKP1, SLC12A3, SLC16A10, SLC25A11, SLC25A20, SLC25A4, SLC2A1, SLC4A1AP, SLC60A1, SLC6A2, SLC6A4, SLCO1B3, SMAD2, SMAD3, SMAD9, SMARCA2, SMARCA4, SMARCA5, SMARCAD1, SMARCB1, SMARCC1, SMARCC2, SMARCD1, SMARCE1, SMC3, SMN1, SMN2, SMTN, SMU1, SMURF1, SMURF2, SNAI1, SNAP29, SNCA, SNIP1, SNRNP200, SNRNP40, SNRNP70, SNRPA1, SNTA1, SNTG1, SNTG2, SNW1, SNX9, SOD1, SON, SORBS1, SORBS3, SOX2, SP1, SPATA32, SPATC1L, SPDL1, SPECC1, SPEF1, SPEG, SPPL2B, SPRY2, SPTA1, SPTAN1, SPTB, SPTBN1, SPTBN2, SPTBN4, SPTBN5, SQSTM1, SRC, SRCAP, SRCIN1, SRF, SRGAP2, SRPK2, SRRM1, SRRM2, SRSF11, SRSF5, SS18, SS18L1, SSB, SSBP1, SSH3, ST8SIA4, STAG2, STAM2, STAP1, STARD13, STAT1, STAT3, STAU1, STAU2, STK17B, STK38L, STOML2, STRIP1, STUB1, SUCLG1, SUGP1, SUMO1, SUMO2, SUN2, SUZ12, SV2A, SVIL, SWAP70, SYN1, SYNC, SYNE1, SYNE2, SYNE3, SYNJ1, SYNPO, SYNPO2, SYNPO2L, TAB2, TADA3, TAF10, TAF5, TAGLN, TAGLN2, TAGLN3, TANK, TAOK1, TAOK2, TARDBP, TAX1BP3, TBC1D21, TBCE, TBP, TCERG1, TCHP, TCOF1, TCP1, TECR, TEK, TES, TET2, TEX101, TEX35, TF, TFAM, TFAP2A, TFPT, TGFB1I1, THAP11, THRA, THRAP3, THRB, THSD7A, TIMD4, TJP1, TJP2, TJP3, TK1, TLE3, TLK1, TLN1, TLN2, TLR4, TMCC2, TMEM201, TMOD1, TMOD2, TMOD3, TMOD4, TMPO, TMSB4X, TNF, TNFRSF1A, TNFSF11, TNIK, TNIP2, TNNC1, TNNC2, TNNI1, TNNI2, TNNI3, TNNT1, TNNT2, TNNT3, TNS1, TNS2, TNS3, TOMM34, TOPBP1, TP53, TP53BP1, TP53BP2, TPM1, TPM2, TPM3, TPM4, TPR, TPST1, TPT1, TPX2, TRADD, TRAF1, TRAF6, TRAP1, TREX1, TRIM2, TRIM21, TRIM27, TRIM28, TRIM3, TRIM32, TRIM55, TRIOBP, TRIP10, TRIP6, TRPM2, TRPM7, TSC1, TSHR, TSPAN33, TTC17, TTF2, TTK, TTN, TTR, TUBA1A, TUBA1C, TUBA8, TUBB, TUBB2A, TUBG1, TUBGCP2, TUBGCP3, TUBGCP4, TUBGCP5, TUBGCP6, TWF1, TXN, TXN2, TYROBP, U2AF1, U2SURP, UACA, UBA1, UBAC2, UBASH3B, UBC, UBE2I, UBE2M, UBE3A, UBL4A, UBXN4, UBXN7, UCHL1, UCHL3, UCHL5, UFL1, UPK1A, UQCRB, UQCRC1, UQCRC2, URI1, USE1, USH1C, USP14, USP15, USP25, USP7, UTRN, UXT, VASP, VAV1, VBP1, VCAM1, VCL, VCP, VDAC1, VDAC2, VEGFA, VEZT, VHL, VIL1, VILL, VIM, VIRMA, VMP1, VPS13A, VPS16, VPS18, VRK3, VSIG1, WAC, WAS, WASF1, WASF2, WASF3, WASHC2A, WASHC2C, WASHC5, WASL, WBP11, WBP2NL, WDHD1, WDR1, WFDC2, WFDC8, WHAMM, WIPF1, WIPF2, WIZ, WRNIP1, WTAP, XIRP1, XIRP2, XPC, YAP1, YBX1, YBX3, YES1, YIPF2, YJU2, YWHAB, YWHAE, YWHAG, YWHAQ, YWHAZ, YY1, ZBED3, ZBTB1, ZBTB6, ZC3H18, ZC3H4, ZCCHC8, ZFR, ZMAT2, ZMAT3, ZMAT5, ZMYM4, ZMYM6, ZNF185, ZNF318, ZNF433, ZNF74, ZRANB2, ZSCAN29, ZYX
Column: Table2.XLSX-Sheet1-Gene_name
Caption: Click here for additional data file

Genes (1877): A2M, ABCB4, ABCE1, ABI1, ABI2, ABI3, ABL1, ABLIM1, ABLIM3, ABRACL, ABTB2, ACACA, ACAP2, ACD, ACE, ACE2, ACIN1, ACKR2, ACO2, ACOT1, ACP1, ACTA1, ACTA2, ACTB, ACTC1, ACTG1, ACTG2, ACTL6A, ACTL7B, ACTN1, ACTN2, ACTN4, ACTR1A, ACTR2, ACTR3, ACTR5, ADA, ADAM17, ADCY8, ADD1, ADD2, ADD3, ADNP, AFAP1, AFDN, AFM, AGAP2, AGO4, AGPS, AGR2, AGRN, AIF1, AIF1L, AIMP2, AJUBA, AKAP11, AKT1, AKTIP, ALB, ALDH7A1, ALDOA, ALK, ALKBH4, ALMS1, ALOX12, ALOX15, AMOT, AMOTL1, AMPH, ANKHD1, ANKRD23, ANKRD33, ANLN, ANP32E, ANXA1, ANXA10, ANXA11, ANXA13, ANXA2, ANXA3, ANXA4, ANXA5, ANXA6, ANXA7, ANXA9, AP1AR, APBB1IP, APBB3, APOE, APP, AQP1, AQP2, AR, ARAF, ARAP1, ARF6, ARFGAP2, ARFGEF1, ARFIP1, ARFIP2, ARHGAP12, ARHGAP17, ARHGAP18, ARHGAP21, ARHGAP25, ARHGAP26, ARHGAP28, ARHGAP32, ARHGAP35, ARHGAP44, ARHGAP6, ARHGDIA, ARHGDIB, ARHGEF10, ARHGEF10L, ARHGEF11, ARHGEF18, ARHGEF2, ARHGEF5, ARHGEF6, ARHGEF7, ARID1A, ARID1B, ARID3A, ARID3B, ARMC10, ARPC1A, ARPC1B, ARPC2, ARPC3, ARPC5, ARPC5L, ARRB1, ASB9, ASH2L, ATAD3A, ATF2, ATF3, ATF7IP, ATG5, ATM, ATP12A, ATP13A2, ATP2C1, ATP5F1A, ATP5F1B, ATP5F1C, ATP5MG, ATP5PD, ATP5PO, ATP6V1A, ATP6V1B2, ATP8B2, AURKB, AUTS2, AVIL, B2M, BAG3, BAG4, BAIAP2, BAIAP2L1, BAIAP2L2, BANF1, BARX2, BASP1, BAZ1B, BBS4, BCAP31, BCAR1, BCAS3, BCL11A, BCL2, BCL2L1, BCL6, BCL7A, BCL7B, BCLAF1, BCR, BDNF, BECN1, BICRA, BIN1, BIN3, BIRC3, BLOC1S6, BMI1, BOD1L1, BRCA1, BRD4, BRD7, BRD8, BST2, BTK, BUB3, C10orf90, C15orf62, C1orf198, C6orf132, CACNB1, CACNB2, CACTIN, CADM4, CALD1, CALML5, CALR, CAMK2A, CAMK2B, CAMSAP3, CAND1, CANX, CAP1, CAP2, CAPG, CAPN1, CAPN10, CAPN2, CAPNS1, CAPNS2, CAPZA1, CAPZA3, CAPZB, CARM1, CARMIL1, CARMIL2, CASK, CASP1, CASP3, CASP6, CASP7, CASP8, CASP9, CASQ2, CASS4, CAST, CAT, CATIP, CAV1, CAV3, CAVIN3, CBL, CBX5, CC2D1A, CCDC25, CCDC88A, CCDC97, CCL21, CCL27, CCN2, CCNA2, CCNB1, CCND2, CCNF, CCNH, CCNK, CCNT1, CCR7, CCT2, CCT3, CCT4, CCT5, CCT6A, CCT7, CCT8, CD247, CD274, CD2AP, CD4, CD44, CD81, CD93, CDC37, CDC42, CDC42BPA, CDC42BPB, CDC42BPG, CDC42EP1, CDC42EP2, CDC42EP3, CDC42EP4, CDC42EP5, CDC5L, CDCA5, CDH1, CDH2, CDK12, CDK2, CDK4, CDK5, CDK5RAP2, CDK7, CDK9, CDKN1A, CDKN2A, CEACAM1, CENPA, CENPF, CENPQ, CEP55, CEP57, CERS1, CETN2, CFAP300, CFDP1, CFL1, CFL2, CFTR, CGN, CGNL1, CHD3, CHD4, CHMP1B, CHMP4B, CHMP5, CHRM1, CHRM4, CHRNA1, CHTOP, CHUK, CIC, CKAP5, CKB, CKM, CLCN2, CLCN3, CLDN3, CLIC1, CLIC4, CLMN, CLTC, CNN1, CNN2, CNN3, CNOT12, CNR1, COASY, COBL, COBLL1, COL1A1, COL3A1, COPS2, COPS3, COPS4, COPS5, COPS6, COPS7A, CORO1A, CORO1B, CORO1C, CORO2A, CORO2B, COTL1, COX4I1, COX5A, COX7C, CPLX4, CPNE1, CPNE4, CPSF6, CPSF7, CR1L, CREB1, CREBBP, CRIP1, CRIP2, CRK, CRMP1, CROCC, CRYAB, CRYGD, CSK, CSNK2B, CSRP3, CSTF1, CSTF2, CTBP2, CTNNA1, CTNNA2, CTNNA3, CTNNB1, CTNNBL1, CTNND1, CTSD, CTTN, CTTNBP2, CTTNBP2NL, CUL1, CUL2, CUL3, CUL4B, CUL5, CUL7, CUL9, CWC15, CX3CL1, CXADR, CXCL12, CXCL16, CXCL8, CYB5R3, CYBB, CYC1, CYCS, CYFIP1, CYLD, CYRIA, CYRIB, DAAM2, DAB2, DAG1, DAPK1, DAPK3, DARS1, DBN1, DBNL, DCPS, DCTN1, DCTN2, DCTN5, DCTN6, DDB1, DDB2, DDRGK1, DDX1, DDX10, DDX17, DDX21, DDX23, DDX39B, DDX46, DDX6, DEFA6, DENND1C, DHCR24, DHX15, DHX16, DHX9, DIAPH1, DIAPH2, DIP2B, DIXDC1, DLG1, DLG4, DLST, DMAP1, DMC1, DMD, DNA2, DNAI3, DNAJA1, DNAJB2, DNAJB6, DNAJC8, DNASE1, DNM1, DNM1L, DNM2, DOCK2, DOK2, DOP1A, DPF1, DPF2, DPF3, DPP4, DPYSL2, DPYSL3, DPYSL4, DPYSL5, DR1, DRG1, DSTN, DTNA, DTNBP1, DUSP10, DUSP16, DUSP19, DUSP22, DYNC1H1, DYNC1I2, DYNC1LI2, DYNLRB1, DYRK1A, EAPP, EBP, ECH1, ECI1, EED, EEF1A1, EEF1A2, EEF1G, EEF2, EFHD1, EFHD2, EFNA5, EFS, EFTUD2, EGFR, EHBP1, EHBP1L1, EHD2, EHHADH, EIF2AK3, EIF2S1, EIF3B, EIF3F, EIF3H, EIF4A3, EIF4EBP1, EIF5A, EIF6, ELMO2, ELMO3, ELN, ELOVL3, EMCN, EMD, EMP2, ENAH, ENOPH1, ENTPD6, ENY2, EP300, EP400, EPB41L1, EPB41L2, EPB41L3, EPHA3, EPRS1, EPS15, EPS8, EPS8L2, EPS8L3, ERBB2, ERBB3, ERG, ERMN, ESD, ESF1, ESPN, ESR1, ESR2, ETFA, EVL, EZH2, EZR, F11R, F2RL1, FABP4, FADD, FAF1, FAF2, FAM107A, FAM107B, FAM114A2, FAM120AOS, FAM53B, FANCD2, FARP2, FARSB, FASN, FASTKD3, FAT1, FBLIM1, FBN1, FBP1, FBXL5, FBXO30, FBXO5, FBXO6, FBXW8, FCHSD1, FEN1, FER, FERMT1, FES, FEZ1, FGD1, FGD2, FGD3, FGD4, FGD6, FGF2, FGFR1, FGR, FHL1, FHL2, FHOD1, FILIP1, FKBP15, FKBP6, FKBP9, FLII, FLNA, FLNB, FLNC, FLOT2, FLT1, FLT4, FMN1, FMNL1, FMNL2, FN1, FNBP1L, FNBP4, FNTA, FOS, FOXJ1, FOXRED2, FRG1, FSCN1, FSCN2, FSCN3, FUBP1, FUS, FXR1, FYB1, FYN, GAB1, GABARAPL1, GAN, GAPDH, GAPDHS, GAS2, GAS2L1, GAS2L2, GAS2L3, GAS7, GATAD2A, GATAD2B, GBA2, GBP1, GC, GCNT3, GCSAM, GDI2, GEMIN2, GFAP, GHRL, GIPC1, GIT2, GJA1, GLYATL1, GM2A, GMFB, GNAI3, GNAO1, GNG12, GOLGB1, GPD1, GPHN, GPKOW, GPM6B, GPR65, GPRIN1, GRB2, GRHL3, GSK3B, GSN, GTF2B, GTF2E1, GTF2E2, GTF2F1, GTF2I, GTF3A, GUSB, GYS2, GZMA, GZMK, H1-0, H1-10, H1-4, H2AC1, H2AC12, H2AC14, H2AC20, H2AC21, H2AC25, H2AC6, H2AC7, H2AX, H2AZ1, H2BC12, H3-3A, H3-3B, H3-7, H3C1, H3C10, H3C11, H3C12, H3C2, H3C3, H3C4, H3C6, H3C7, H3C8, H4C1, H4C11, H4C12, H4C13, H4C14, H4C15, H4C16, H4C2, H4C3, H4C4, H4C5, H4C6, H4C8, H4C9, HADHA, HADHB, HAP1, HAUS1, HAX1, HCK, HCLS1, HDAC1, HDAC2, HDAC4, HDAC6, HDAC8, HDGF, HDGFL2, HEXIM1, HEY1, HIF1A, HINT1, HIP1, HIP1R, HK1, HMGB1, HMGN2, HMMR, HMOX1, HNF1A, HNRNPA1, HNRNPC, HNRNPD, HNRNPF, HNRNPM, HNRNPU, HOMER1, HOOK1, HOOK3, HPCA, HPGDS, HPRT1, HRAS, HRG, HSD17B3, HSP90AA1, HSP90AB1, HSP90B1, HSPA5, HSPA9, HSPB1, HSPB2, HSPB7, HSPD1, HTATSF1, HTR1E, HTRA3, HTRA4, ICAM1, ICAM3, ID1, IFI16, IFI30, IFITM1, IFT54, IGF2BP1, IGSF3, IGSF8, IK, IKBKB, IKBKE, IL10, IL2RB, IL6, ILK, IMPACT, INA, INCENP, INF2, ING1, INO80C, INO80D, INO80E, INPPL1, INS, INTS6, IQCB1, IQGAP1, IRF1, IRF2, IRF2BP2, IRF3, IRF4, IRF5, IRF6, IRF7, ISL1, ISY1, ITFG1, ITGA2, ITGA2B, ITGA3, ITGA5, ITGA6, ITGAM, ITGAV, ITGB1, ITGB3, ITGB3BP, ITGB4, ITGB5, ITGB6, ITM2B, ITPKA, ITSN1, IVL, IVNS1ABP, JADE1, JAK2, JAM3, JCAD, JPT2, JUN, JUP, KALRN, KANK1, KANK3, KANSL3, KASH5, KAT14, KAT2B, KAT5, KCNMA1, KCTD10, KDM1A, KDM3B, KDR, KEAP1, KHDRBS1, KHSRP, KIAA1143, KIAA1671, KIF18A, KIF1B, KIF20A, KIF20B, KIF4A, KIRREL1, KIT, KLHL17, KLHL20, KLHL27, KLHL3, KLHL4, KLHL5, KNTC1, KPNA2, KPNA4, KPNA6, KPNB1, KPTN, KRAS, KRT17, KRT40, KRT78, KYNU, LAD1, LAMA1, LAMA2, LAMA4, LAMA5, LAMB1, LAMB2, LAMB3, LAMC1, LAMC2, LAMC3, LARP1B, LARP7, LARS1, LASP1, LATS1, LCMT2, LCP1, LDB3, LENG8, LEO1, LGALS3, LGALS7, LGALS7B, LGALS9, LHX1, LHX6, LIAT1, LIG4, LIMA1, LIMD1, LIMD2, LIMK1, LIMK2, LIMS1, LIMS2, LLGL1, LMCD1, LMNA, LMNB1, LMO2, LMO4, LMO7, LMOD1, LMOD2, LMTK1, LPP, LPXN, LRCH1, LRCH2, LRCH4, LRP1, LRRFIP1, LRRK2, LRSAM1, LRWD1, LSP1, LUZP1, LY6D, LY6G5B, LYSMD3, MACF1, MACROH2A1, MAD2L2, MAEA, MAGEA10, MAGOH, MAML1, MAML2, MAML3, MAP1A, MAP1B, MAP1LC3A, MAP1S, MAP2, MAP2K1, MAP3K1, MAP3K14, MAP3K6, MAP3K7, MAP4, MAPK14, MAPK3, MAPK6, MAPK8, MAPRE1, MAPRE2, MAPT, MARCKS, MARCKSL1, MARK2, MARK4, MB21D2, MBD3, MBIP, MBP, MBTD1, MCCC1, MCL1, MCM2, MCPH1, MCRS1, MCU, MDC1, MDH2, MDM2, MECOM, MED1, MEF2C, MEIS2, MEPCE, METTL14, MGMT, MIB2, MICAL1, MICAL2, MICAL3, MICALL1, MICALL2, MICU2, MINK1, MISP, MKI67, MKKS, MKLN1, MLH1, MLPH, MLST8, MMP2, MMP9, MNAT1, MNMIP1, MOBP, MORF4L1, MORF4L2, MPC1, MPRIP, MRAS, MRGBP, MRPL12, MRPS5, MRTFA, MRTFB, MSH2, MSH6, MSN, MSRA, MSRB1, MSRB2, MTA1, MTA2, MTHFD1, MTHFS, MTMR1, MTOR, MTPN, MTSS1, MTSS2, MTX2, MUC1, MYBBP1A, MYBPC1, MYBPC2, MYBPC3, MYC, MYH1, MYH10, MYH11, MYH14, MYH2, MYH3, MYH4, MYH6, MYH7, MYH8, MYH9, MYL1, MYL11, MYL12A, MYL12B, MYL2, MYL3, MYL4, MYL6, MYL6B, MYL7, MYL9, MYLK, MYLK3, MYO10, MYO15A, MYO18A, MYO19, MYO1A, MYO1B, MYO1C, MYO1E, MYO1F, MYO1G, MYO3A, MYO3B, MYO5A, MYO5B, MYO5C, MYO6, MYO7B, MYO9A, MYO9B, MYOM1, MYOM2, MYOT, MYOZ1, MYOZ2, MYOZ3, MYPN, NAA11, NAA50, NAA80, NADK2, NAP1L1, NASP, NAV2, NAV3, NCALD, NCBP3, NCF1, NCK1, NCK2, NCKAP1, NCKAP1L, NCOA3, NCOA6, NCSTN, NDC1, NDEL1, NDRG1, NDUFA8, NDUFAB1, NDUFB10, NDUFS1, NDUFS3, NDUFS5, NDUFS8, NDUFV1, NEB, NEBL, NEDD1, NEK4, NEK9, NELFA, NELFE, NEURL1B, NEXN, NF2, NFATC1, NFE2L2, NFKB1, NFKBIA, NFRKB, NGB, NHERF1, NHSL3, NISCH, NLRP12, NOD2, NOLC1, NOM1, NOP2, NOP56, NOS1AP, NOS3, NOTCH1, NOTCH2, NOTCH3, NPHP1, NPHP4, NPHS1, NPHS2, NPM1, NPM3, NPTN, NPVF, NR2C2, NR3C1, NRAP, NREP, NRP1, NSRP1, NTAQ1, NTN1, NTRK1, NTRK3, NUCKS1, NUMA1, NUMBL, NUP153, NUP50, NUS1, OBSL1, OCLN, OCRL, OGT, ONECUT2, OOEP, OPHN1, ORC2, ORC5, OSTF1, OTUB1, P2RY10, P4HB, PA2G4, PABPC1, PABPN1, PACRG, PACSIN1, PACSIN2, PAFAH1B1, PAICS, PAK1, PAK2, PAK3, PAK5, PALLD, PAM, PAPOLA, PARK7, PARP1, PARVA, PARVB, PAWR, PAXBP1, PCK1, PCM1, PCNA, PCNX1, PDCD6IP, PDCL3, PDGFA, PDGFRA, PDGFRB, PDHA1, PDHB, PDIA2, PDIA6, PDLIM1, PDLIM2, PDLIM3, PDLIM5, PDLIM7, PDPK1, PDPN, PDRG1, PDS5A, PDXP, PEAK1, PEAR1, PEBP1, PECAM1, PECR, PEX1, PEX14, PFAS, PFDN1, PFDN2, PFDN4, PFDN5, PFDN6, PFN1, PFN2, PGAM1, PGD, PGK1, PGR, PHACTR1, PHACTR2, PHACTR4, PHAX, PHB1, PHB2, PHF10, PHF3, PHF5A, PHGDH, PHPT1, PICK1, PIH1D1, PIK3CA, PIK3R1, PIK3R2, PILRA, PINK1, PIP, PIP5K1A, PIP5K1C, PKNOX1, PKNOX2, PLA2G1B, PLA2R1, PLD1, PLEC, PLEK, PLEK2, PLEKHA7, PLEKHG3, PLG, PLS1, PLS3, PNISR, PNKP, PNMA1, PNMA5, PODXL, POF1B, POGLUT2, POGLUT3, POLA1, POLA2, POLE4, POLH, POLR1A, POLR2E, POLR2F, POU5F1, PPA1, PPARA, PPARG, PPID, PPIE, PPIL4, PPM1B, PPP1CA, PPP1CB, PPP1R12A, PPP1R18, PPP1R1A, PPP1R9A, PPP1R9B, PPP2R2B, PPP4R2, PPP5C, PPT1, PRC1, PRCC, PRDX3, PRDX6, PREX1, PRG2, PRICKLE1, PRICKLE4, PRKCA, PRKCD, PRKCE, PRKCI, PRKG1, PRKN, PRMT8, PROM1, PRPF3, PRPF31, PRPF4, PRPF40A, PRPF6, PRPF8, PSMA3, PSMC3, PSMC4, PSMC5, PSMD14, PSMD7, PSME3, PSPC1, PSTPIP1, PSTPIP2, PTEN, PTGES3, PTGS2, PTK2, PTK2B, PTK7, PTMA, PTMS, PTPN1, PTPN11, PTPN12, PTPN22, PTPRC, PTPRO, PTPRZ1, PTRH2, PUF60, PUS7, PXK, PXN, PYCARD, QARS1, RAB13, RAB22A, RAB2A, RAB5A, RAB7A, RAC1, RAC2, RAD18, RAD23A, RAD23B, RAD51, RAI14, RALA, RALY, RAPGEF3, RAPH1, RAPSN, RASA1, RBBP6, RBBP7, RBFOX3, RBM17, RBM25, RBM33, RBM39, RBM45, RC3H1, RC3H2, RCC1, RCC2, RCSD1, RDX, RECQL4, REG3A, RELA, RELB, REX1BD, RFLNB, RHOA, RHOBTB1, RHOBTB2, RHOF, RHOG, RHOU, RIC3, RICTOR, RIF1, RIGI, RIN3, RIOK1, RIPK1, RIPK2, RNASE3, RNASEH2C, RND2, RNF113A, RNF167, RNF20, RNF216, RNF31, RNF4, ROCK1, ROCK2, RPA1, RPA2, RPA3, RPAP2, RPL10, RPL10A, RPL12, RPL13A, RPL14, RPL17, RPL19, RPL21, RPL23, RPL23A, RPL26, RPL32, RPLP0, RPP30, RPRD2, RPS10, RPS12, RPS18, RPS2, RPS24, RPS3A, RPS5, RPS6KA5, RPS6KB1, RPS6KB2, RPS7, RPS9, RPSA, RRN3, RRP15, RSPH6A, RTF1, RTRAF, RUFY3, RUNX1, RUNX2, RUSC1, RUVBL1, RUVBL2, S100A4, S100A6, S1PR1, S1PR2, SAMD4B, SAMHD1, SAP30BP, SART1, SART3, SATB1, SATB2, SCAF4, SCARB2, SCGB1A1, SCIN, SCNN1A, SCNN1D, SCRIB, SCYL2, SDCBP, SEC24A, SEC24B, SEC24C, SEC24D, SELE, SEMA5A, SENP2, SEPTIN11, SEPTIN2, SEPTIN7, SEPTIN9, SERBP1, SERPINB5, SET, SETD3, SF1, SF3A1, SF3A2, SF3A3, SF3B1, SF3B2, SF3B3, SF3B4, SF3B5, SFN, SFPQ, SFXN5, SGF29, SGTA, SGTB, SH2B1, SH3BGRL, SH3BP1, SH3D19, SH3GL2, SH3KBP1, SHC1, SHROOM2, SHROOM3, SHTN1, SIDT2, SIPA1L1, SIPA1L2, SIRT1, SKI, SKP1, SLC12A3, SLC16A10, SLC25A11, SLC25A20, SLC25A4, SLC2A1, SLC4A1AP, SLC60A1, SLC6A2, SLC6A4, SLCO1B3, SMAD2, SMAD3, SMAD9, SMARCA2, SMARCA4, SMARCA5, SMARCAD1, SMARCB1, SMARCC1, SMARCC2, SMARCD1, SMARCE1, SMC3, SMN1, SMN2, SMTN, SMU1, SMURF1, SMURF2, SNAI1, SNAP29, SNCA, SNIP1, SNRNP200, SNRNP40, SNRNP70, SNRPA1, SNTA1, SNTG1, SNTG2, SNW1, SNX9, SOD1, SON, SORBS1, SORBS3, SOX2, SP1, SPATA32, SPATC1L, SPDL1, SPECC1, SPEF1, SPEG, SPPL2B, SPRY2, SPTA1, SPTAN1, SPTB, SPTBN1, SPTBN2, SPTBN4, SPTBN5, SQSTM1, SRC, SRCAP, SRCIN1, SRF, SRGAP2, SRPK2, SRRM1, SRRM2, SRSF11, SRSF5, SS18, SS18L1, SSB, SSBP1, SSH3, ST8SIA4, STAG2, STAM2, STAP1, STARD13, STAT1, STAT3, STAU1, STAU2, STK17B, STK38L, STOML2, STRIP1, STUB1, SUCLG1, SUGP1, SUMO1, SUMO2, SUN2, SUZ12, SV2A, SVIL, SWAP70, SYN1, SYNC, SYNE1, SYNE2, SYNE3, SYNJ1, SYNPO, SYNPO2, SYNPO2L, TAB2, TADA3, TAF10, TAF5, TAGLN, TAGLN2, TAGLN3, TANK, TAOK1, TAOK2, TARDBP, TAX1BP3, TBC1D21, TBP, TCERG1, TCHP, TCOF1, TCP1, TECR, TEK, TES, TET2, TEX101, TEX35, TF, TFAM, TFAP2A, TFPT, TGFB1I1, THAP11, THRA, THRAP3, THRB, THSD7A, TIMD4, TJP1, TJP2, TJP3, TK1, TLE3, TLK1, TLN1, TLN2, TLR4, TMCC2, TMEM201, TMOD1, TMOD2, TMOD3, TMOD4, TMPO, TMSB4X, TNF, TNFRSF1A, TNFSF11, TNIK, TNIP2, TNNC1, TNNC2, TNNI1, TNNI2, TNNI3, TNNT1, TNNT2, TNNT3, TNS1, TNS2, TNS3, TOMM34, TOPBP1, TP53, TP53BP1, TP53BP2, TPM1, TPM2, TPM3, TPM4, TPR, TPST1, TPT1, TPX2, TRADD, TRAF1, TRAF6, TRAP1, TREX1, TRIM2, TRIM21, TRIM27, TRIM28, TRIM3, TRIM32, TRIM55, TRIOBP, TRIP10, TRIP6, TRPM2, TRPM7, TSC1, TSHR, TSPAN33, TTC17, TTF2, TTK, TTN, TTR, TUBA1A, TUBA1C, TUBA8, TUBB, TUBB2A, TUBG1, TUBGCP2, TUBGCP3, TUBGCP4, TUBGCP5, TUBGCP6, TWF1, TXN, TXN2, TYROBP, U2AF1, U2SURP, UACA, UBA1, UBAC2, UBASH3B, UBC, UBE2I, UBE2M, UBE3A, UBL4A, UBXN4, UBXN7, UCHL1, UCHL3, UCHL5, UFL1, UPK1A, UQCRB, UQCRC1, UQCRC2, URI1, USE1, USH1C, USP14, USP15, USP25, USP7, UTRN, UXT, VASP, VAV1, VBP1, VCAM1, VCL, VCP, VDAC1, VDAC2, VEGFA, VEZT, VHL, VIL1, VILL, VIM, VIRMA, VMP1, VPS13A, VPS16, VPS18, VRK3, VSIG1, WAC, WAS, WASF1, WASF2, WASF3, WASHC2A, WASHC2C, WASHC5, WASL, WBP11, WBP2NL, WDHD1, WDR1, WFDC2, WFDC8, WHAMM, WIPF1, WIPF2, WIZ, WRNIP1, WTAP, XIRP1, XIRP2, XPC, YAP1, YBX1, YBX3, YES1, YIPF2, YJU2, YWHAB, YWHAE, YWHAG, YWHAQ, YWHAZ, YY1, ZBED3, ZBTB1, ZBTB6, ZC3H18, ZC3H4, ZCCHC8, ZFR, ZMAT2, ZMAT3, ZMAT5, ZMYM4, ZMYM6, ZNF185, ZNF318, ZNF433, ZNF74, ZRANB2, ZSCAN29, ZYX
Column: Table2.XLSX-Sheet1-Gene
Caption: Click here for additional data file

Paper: PMC10175787 (part 1 of 2)
